Paper: PMC9374162 (part 2 of 3)
Gene lists read by software from the paper's tables and supplementary files (Rummagene). Names were converted to human gene symbols, whatever the organism studied; row order is not kept.

Column: mmc6.xlsx-A673_downregulated_genes-Gene_name
Genes (1640): TMEM52, SRSF6, USP1, HOXD10, GYG2, H2AZ2, TMEM97, GPATCH11, PXMP2, SYNPR, HES4, MTRF1, PRAC1, PPM1E, CEP85, PARD6B, C1QL1, ZNF219, ANO5, ARHGAP35, ZSWIM6, SYT12, ELOVL6, CDC25A, SLC47A1, CD163, RNF168, MMP19, PPP5C, CHAF1A, STIL, KPNA2, GEMIN4, TMEM209, KMO, HAUS1, ZGRF1, THOC6, WDR90, CACNB2, RFC4, KATNB1, WASF1, GPR146, ZFYVE19, LEPROTL1, FOXO6, ERBB4, ESPL1, PRDX3, DDN, HJURP, RMI1, PRRX2, OSGEPL1, MPP1, COQ5, DLG3, CCNL1, DLGAP5, MRPL4, POLI, MELK, INPP5J, XRCC3, ERLIN1, RAD9A, RAD21, FAR2, UCHL5, DHFR, EEF1AKMT2, NFATC4, CENPT, SLC68A1, PDLIM5, CPE, NDC1, SPRING1, RAD51, GRIP2, STARD4, DNAJC9, DTYMK, TST, THYN1, CHTF18, EPC1, NEIL3, CCDC74A, MCM3, GNAZ, RASAL3, WDR53, SLC2A4, SCAI, MAST1, ERCC6L, MAD2L1, DBI, WRAP73, SMC2, THUMPD2, MAP3K4, DLGAP1, OGDHL, ORC2, SLITRK3, SALL2, CDC25C, GPAM, CCDC80, POP7, KIF24, HOOK1, MYOM2, SCNN1B, REEP2, SAT2, SLC25A10, MVD, CCND1, BCKDHB, TRIM54, RAMP1, OTUD1, FANCE, ATPSCKMT, KIF23, RIDA, GIP, KYAT1, CAMKV, ZMYND19, ATAD2, MAPKAPK3, PADI2, POU3F2, TEC, DCAF16, USP13, GDF6, SLC29A1, TFEB, SCNN1G, IGSF9B, KRT17, ANKRD44, CDCA4, H1-10, PC, SLFN12, TRNAU1AP, PKN3, UHRF1, DONSON, CLEC18B, C1orf35, NEK2, CYB5R5, PFDN6, VANGL1, TIMP3, ZIC2, FUNDC1, CLK2, QPCTL, GAS2L3, RUNX2, EGR2, FDXR, COX19, RPA2, EDNRA, FEN1, THEMIS2, SECISBP2, EWSR1, HNRNPDL, TBC1D24, TTC31, RAVER2, GINS3, IL11RA, PIGV, OTX2, MXD3, TOP3B, NCAPD2, DNMT1, FANCD2, TRAP1, DCK, KMT5A, NUDT15, DAZAP1, NPHP4, TOP2A, ARHGEF19, CD79A, LMNB1, TUBB2B, RANBP1, TICRR, IGSF8, CBX5, RPL36A, LPIN1, TMEM256, PAQR6, MYBL2, SIX1, SIM2, FBXO41, RASL10B, RSRP1, CCDC77, DLX2, HCFC1R1, NWD1, H2AZ1, DCLRE1B, CBX2, BDP1, PHGDH, SFXN4, C4orf46, UNG, BARX2, FIRRM, MCM10, PPP1R1A, CDAN1, RAX, DNA2, PNISR, MYB, ADGRG2, GINS1, DOC2A, PNN, ATP6V0A2, ANAPC7, TEDC2, ERI2, MDFI, ANLN, ABHD11, CEP41, KLF12, SSX7, FAN1, CTH, CCP110, SMARCD3, ATP1B2, ARHGAP33, CCDC61, CSDC2, ACAT2, MAT2A, THAP10, PDIK1L, ABAT, ZNF367, OPN3, ZNF738, NUDT8, PPIF, UBL4A, UTS2, METTL17, PCYT2, COL16A1, TMEM218, TP53I13, PREX1, CDK5RAP3, CDK14, SRSF7, RAD51D, EXOSC2, IL17RE, TRIM65, STEAP2, UMPS, SFI1, SPATA6L, SH3GL3, SH3RF2, CCDC51, PHOSPHO1, CBX7, PLK4, GEMIN2, AP1G2, TMT1A, TM7SF3, NRTN, CEP20, ACAP3, MDM4, CBR3, MYEOV, NUDCD2, TTK, FBF1, ARTN, ST8SIA5, HAUS3, ZWILCH, PPA2, CACNA1H, PEG3, MGARP, ATP6V1B1, NEMP1, SACS, FASN, PRAC2, MYBL1, RAB11FIP1, TRIM45, MND1, ANP32B, SPTB, WEE1, NR0B1, POLE, ARHGEF25, UBE2S, KCNMB3, ASRGL1, PLA2G4A, HSD17B7, ANKRD34A, RASSF7, CELSR2, BTBD2, SLC25A25, OLFM2, CEP128, SNRPG, KCNA2, PMVK, BRCA2, NAA16, CHEK1, ACTN2, ACTR3B, GAREM2, SMAD6, GPNMB, ENPP3, POLR2G, HADH, C10orf105, TFDP1, NSD2, RBMX, RPH3A, STMN1, RYR2, PRC1, RBL1, UPF3A, PLPP6, NUF2, CLGN, HAT1, ECT2, LYPD1, HSD11B2, TROAP, RCC1, CCNL2, CDH8, CCDC15, COL27A1, EMP2, SLC30A3, QPRT, CCDC150, AK7, ZBTB25, PMEL, BDH1, SLBP, NASP, ING5, PIF1, TMEM106C, DARS2, SAP30, PLEKHG4, CDH24, FEZF1, TMSB15A, LSM2, ANKLE1, IDH1, PRIM2, PRR11, PSPH, COX17, GATA2, CHRDL1, EXOSC7, C21orf58, TOE1, PTPN14, ACBD7, ECHDC2, CEP95, NPIPA5, PCDHGC5, DIAPH3, C1QL4, DPM3, NEK3, BLVRB, SERTM1, OXCT1, NDUFB6, CAMK2G, GTF2IRD1, TRPC4, HES6, SETD6, CLDN15, GIGYF1, STAC2, ARL6IP1, IFT25, ESCO2, LUM, BCS1L, ALDH5A1, ARHGEF39, BRIX1, CEP72, TMEM143, PRODH, CEP78, CACNB1, CDKN1B, S1PR3, TERT, E2F2, PABIR2, MAGEF1, DOCK2, PUS7, TIMM21, ARGLU1, CPOX, NRF1, CALCB, NXPH2, TPPP, OTUD6B, MYOZ3, RAB3B, HOXD4, E2F7, LENG8, SHCBP1, CLEC11A, BRSK2, ANKRD9, PLCB2, DNHD1, IQSEC2, RAC3, HNRNPH3, APLP1, C9orf40, DERL3, UGT3A2, LRRCC1, BORA, DBF4B, GALE, NRGN, GGCT, GAS1, SCARB1, TEDC1, BLM, LSM14B, L2HGDH, LONRF1, CDC20, MRPL34, FLRT1, BIRC5, MRPL57, SUN2, KCNJ4, THAP7, METTL4, ZNF711, PDE1B, ANP32E, AKAP7, POLD3, CHRNA5, PALS1, IDI1, ARHGAP11A, KIF4A, C1orf174, GEN1, DKK2, ASIC3, PSMG1, ISYNA1, SCD, FIGNL1, ACYP1, TMEM37, ATAD5, EPOR, KHK, PHF21B, ABCA7, KAT14, PXMP4, HMGN5, PM20D2, THUMPD3, ALDH7A1, CHAC2, DMBX1, MRPL39, GDF10, RNF26, SEZ6L2, HMMR, S1PR5, SLC6A6, GINS2, PROCA1, GSE1, LRFN1, SMC3, SS18L1, TRIM66, PLIN4, LPCAT4, CENPH, MASTL, POLL, SIVA1, BRME1, FN3KRP, MID1IP1, CDPF1, EXOSC8, CDCA5, HMBS, RMI2, LACTB2, NKX2-2, SNRNP48, CDT1, SYCE2, CENPO, FBXL16, NUP85, G2E3, SHPRH, DDX39A, HLTF, NPW, PARP2, HAND2, SREBF1, GPN3, FXYD6, CDCA3, MYO15B, NPR3, INCENP, PAIP2B, CNTROB, MKI67, IPO5, RFC2, AGA, PTGR2, GSTM1, HSF4, FUT9, NR2C2AP, EBP, RAP1GAP, ZWINT, LOXHD1, HAUS8, ADRB3, CACYBP, NXF1, CDH11, HDDC3, KIF18B, ACP3, SLF1, TMEM221, IVNS1ABP, TBX18, ZNF730, CASP8AP2, RNFT2, OARD1, GCAT, MVK, GK, SEZ6L, PCDH8, HNRNPH1, DLX1, NCAPG2, SYK, SACK1D, IQGAP3, PODXL2, ACACB, SLX4IP, FREM1, DNAJC19, TRMT2A, BMF, TENT5A, HAUS7, FCHO1, CSE1L, IDH2, VRK1, POGLUT3, HOXD9, NPIPB3, COPG2, KCNS3, SLC25A29, SMARCC1, BCAS4, IL17RD, CCDC7, ZDHHC21, SRRM1, MED11, HMGN3, RNPS1, LPIN3, GPC4, SCD5, RHBDL1, PSRC1, SPC25, PDE9A, CCNF, NTAQ1, LAS1L, MNS1, MGME1, DHODH, DCLRE1A, NBEAL2, LINGO1, P3H3, KIFC1, NCAPG, FBXO43, SLCO5A1, SAPCD2, PJA1, MBOAT1, KLF15, GSTCD, PAXBP1, LAMA3, PRPF39, KIF15, CCDC88C, RFC5, AMN1, SLC38A4, HMGB3, GOLGA8A, RHBDD3, DAPK1, POLH, MRPL46, TEX19, ADAMTS10, C6, RUMY2, RTN4IP1, ADCY7, RGL4, RAD54L, TTF2, SHMT1, RTN4RL1, SLC29A2, SLC24A5, LIPI, ALDH6A1, PRELID3A, ECI1, SHANK1, CDKN1C, ITPKA, KAT8, UBE2T, BMPER, GEMIN6, GMNN, ACOT7, FAM216A, SLTM, MUTYH, PPAT, CLDN1, CCNA1, PKDCC, PRKCB, ANKRD63, RAD54B, MFGE8, COQ7, PCNA, ADM5, PROC, POC5, GMNC, ABHD6, SAC3D1, PALM3, DTL, AEN, SCML2, POLG2, LMNB2, SIMC1, TPTE2, ULK3, AURKA, SKA2, POLA1, COQ3, TMEM72, MBD4, CDCA7, RRM1, AMER2, MAPT, BRIP1, RSKR, CEP97, STX16, RECQL4, RFXAP, SMC1A, NR4A1, PRRT2, PHLDA3, FGF14, DDIAS, HS2ST1, HOXC10, ITGAE, CDK10, LSM4, GTPBP3, U2SURP, SRSF5, FARSB, PLD6, CDH4, CCDC34, TUBA1B, PRMT3, HINT2, RPA3, BOLA1, MYEF2, NPIPB15, POLQ, RCOR2, MESP1, AGAP6, ASF1B, LRRC20, CROCC, AURKB, CYRIB, CCDC14, ALDH3A2, XRCC1, CENPM, MIGA2, PCCA, RFC3, AASS, LRRC75A, PPP1R35, TOPBP1, TTC7A, GPR162, RAD52, CCNB2, TDP1, SMC4, RAD51AP1, MRE11, CDC6, MRPL24, DENND4B, TRAIP, SYT1, PGAM5, SLC25A42, HNRNPR, CENPL, HOXD13, TET1, RABGGTB, CYYR1, NTN1, KIF2C, ERCC3, PRPF38B, CENPK, SMPDL3A, LRRC17, ALDH1L1, POLE2, POC1A, BCL2L2, MCM7, TUBG1, LUC7L3, NPIPA1, PAXX, FOXM1, ZNF114, CHTOP, SNRPD1, PDGFRB, DEPDC1, FAM161A, GJC1, CDCA2, ASB1, KNL1, HIF3A, DEK, MTBP, TINCR, RNASEH2B, MCM6, ADRA2C, CCDC57, SLC35F2, SRRT, FBXO5, MAB21L3, NUCKS1, TTI1, CCK, RAB39A, NSMCE4A, CHP2, METTL25B, LSM8, CENPA, DLG2, MFSD11, MYO19, MIS18BP1, LRR1, CKS1B, NAIP, YEATS4, GPR174, MTFR2, GTPBP2, ACAT1, ABI3, IQCB1, MRPL16, ITGA7, KATNAL2, GLG1, NRXN2, CTPS1, BUD13, SLC25A21, E2F8, SCML1, EEF1E1, DDX11, HNRNPD, CYP4F22, TRAPPC2, METAP1D, SNRNP40, CNTRL, ID4, CCDC18, JAG2, RIMS3, TNS1, ATXN7L1, EXOSC10, CCNA2, MED30, CREBZF, PALB2, CPB2, SLC34A2, CNTFR, EXO1, MMS22L, MMAB, CENPE, NOL4, ZNF326, HPF1, COMMD4, MTERF1, DPYSL5, PLK1, MCCC1, KLHL17, NAB2, BCL11B, GNB1L, ASPM, SPDL1, CAND2, AGAP5, LIN9, DEPDC1B, ALDH2, HPDL, ROBO2, MRPS34, SLX4, HSD17B8, GALK1, C5, ATP2A1, HOXC11, FAT4, SNRPA1, TIPIN, TRMT2B, CENATAC, SKA1, WDHD1, HGFAC, TMCO6, DBP, PAN2, RPIA, TBP, CKAP2L, PTGER3, DSN1, TUBB4B, NEDD1, CCHCR1, MZT1, SLC18B1, CIP2A, CDK2, CKAP2, ISM2, NTHL1, SPAG5, NUSAP1, XPO1, NSUN5, TMEM161B, DNAJC22, SUGP2, ZNF839, DHCR24, CLMB, GSTM4, PCOLCE, DNMT3B, ATAD3B, ORC1, DCTPP1, TMT1B, TRMT9B, HPX, PRPS2, PANK1, CRABP2, MCAM, TFAP4, DPH7, PGLYRP2, KCNAB3, SCN4A, FUBP1, CDH12, DCDC2, IQCC, ANKRD24, DHRS3, FADS1, TUBA4A, PAQR4, CHEK2, LYZ, SAE1, FAM111A, CHCHD4, CTSV, CARMIL2, GUSB, PI4K2B, SGO1, CPAP, COX8A, RIBC2, FASTKD1, HAUS4, SFRP2, STAC3, MLH1, NUP58, AK1, OR4E2, MSRB2, ATP5MC1, PRIM1, DOCK11, GAMT, MROH6, PNMA2, HASPIN, CALML4, C1QL2, PRX, PARP1, GPSM2, THEM6, NXPH4, ZRANB2, RAD51C, PUS1, TRA2B, PAQR5, KIF20A, LSM6, AADACL4, PRR36, KIAA0586, WLS, ENO2, ZNF511, TEX30, USP2, CACNA1G, CD9, SPIRE2, DDX55, ALX4, PLPP2, CEP152, POLD1, RBM6, CENPW, SASS6, CKAP5, ZDHHC11, DBF4, CATSPERQ, SPOUT1, BMP7, DCXR, NELL2, CLSPN, TMEM116, BARHL2, HAUS5, DFFB, RFWD3, STEAP3, CEP55, ALK, RTN4R, PAICS, APCDD1, ARRB2, MSH6, PLCXD3, ADCY3, RTKN2, SKA3, RBBP7, NBPF1, TP73, FOXRED1, KREMEN2, UQCC3, PBX4, AADAT, TSPAN13, STRIP2, MCM2, NSL1, PHF19, ECHDC3, SLC39A4, PKIB, BUB1, ZNF692, SGO2, ARID2, KMT5C, NT5M, MRPL58, SAMD1, MAMDC4, RIPK4, ATPAF1, LZTFL1, AUNIP, IMPA2, HMGN2, MPST, SLC10A7, ITGB2, SLFN11, DNAL4, OIP5, PARPBP, KIT, HMGB2, GINS4, SLC7A8, COA1, ARHGAP19, EFNB1, RBM39, ZMAT4, WDR76, FANCI, CKS2, MPHOSPH9, NEIL1, ADRB1, PPP1R3F, ABHD3, NDC80, TCF19, GSR, NPY, MCM4, PRIMPOL, DEPDC7, SSBP2, HLF, SMN1, ATP8B3, RPL39L, AMH, SPEG, UCP2, ZIC5, SUV39H1, ELP6, THOC3, FDFT1, CBR1, B3GLCT, FANCB, SHC3, MLLT10, CXADR, KCNAB2, NEK4, TRERF1, DERA, DPF1, SHISA7, CBX8, STARD9, SLC35B3, THUMPD1, AIF1L, DCTD, SMIM8, PSMG3, CPSF3, NRDC, EZH2, MFSD2A, NIF3L1, FADS2, C5orf34, MIS18A, PTCH2, GPM6B, SERPINF1, SNRPA, PCLAF, IGSF21, HOXD8, BRCA1, CLMP, GCDH, LRIG1, KIF22, KIF14, SEMA4D, PLCH1, PLEKHH3, HLA-DPB1, KIFC2, SRSF10, CENPI, ZNF703, KICS2, SYTL1, PHKA2, TOX2, NPIPB4, ABLIM2, CAD, LIME1, RASSF3, REEP4, SPATA13, PLEKHG3, TMEM107, ZNF714, SFPQ, ATP5IF1, PRAME, CHAT, METTL23, UBE3D, LBR, BAHCC1, CDCA8, C2CD4C, HTRA3, CKB, CORO6, PSPC1, EXOSC9, PLIN5, KIAA1217, SYTL5, DOLPP1, TSEN54, PTPN13, XRCC2, GLI1, B3GNT9, ORC6, FZD2, YJEFN3, PAX6, NINL, TUBA1C, IGF1, FSD1L, FANCG, CHAF1B, MCEMP1, IGFBPL1, DCP2, MRM2, SSUH2, NUP210, TMPO, BUB3, MEIS1, BUB1B, CENPU, UQCC2, NTN3, CENPF, DNASE2, PRR3, SAMD11, ZNF121, DHPS, HMGCS1, PIDD1, BHLHE22, SLC7A3, NUP107, HMGB1, PTBP2, TK1, TAF6L, NUP205, CMC2, CDK18, TTC32, COA5, PRELID2, EMILIN3, FUZ, COCH, PLA2G6, LRRC45, ETS2, MSMO1, JAKMIP2, ARL6IP6, VGLL3, B4GALNT3, PAX9, CITED2, SLC41A3, PTTG1, RAD18, NOP56, RHNO1, CIT, NCAPH, HNRNPA2B1, ATP1A1, GRP, NUP37, SYT6, MSH2, ENPP1, C17orf75, HNRNPL, GMCL1, GSTM2, KNTC1, PRRT4, IRS2, MTX3, CENPQ, OBSCN, ARHGAP11B, BEX1, MFAP2, STRBP, CPSF4, PKMYT1, INKA2, ZBTB16, CCNB1, NHERF1, C20orf96, RBP1, MAD2L2, FBLN5, SELENOI, TUBGCP3, APOBEC3B, BARD1, SEC11C, NCKAP5, COL1A1, SOX1, NCBP2AS2, CEP192, PROCR, CENPV, XG, GZMM, TRDN, UPF3B, PCNT, PADI3, AGER, TRIP13, SHISA8, COL5A3, PMS1, TAFA5, ADRA1D, CDK1, CER1, PDSS1, RACGAP1, EME1, PMPCB, PDE4A, SKP2, TACC3, LTO1, SNRNP25, STAB1, SLC35F1, ASIC1, IGF2BP1, EPB41, KDSR, GKAP1, GADL1, CMC1, ECM1, CES1, NHLRC3, IMMP1L, NRN1, ALPL, MZT2B, DEPDC5, FZD1, KIF20B, C19orf81, E2F1, NUDT1, DUT, LIPE, BRICD5, CLCN6, TYMS, RAB33A, CACHD1, SCNN1D, RAI1, CSPG5, NPTXR, GOLGA6L9, ATL2, PAAF1, MRPS26, SMC6, SRSF2, TREX1, PECR, APELA, PRKD1, RNASEH2A, SDC1, NOS1, CCDC12, AAAS, PAXIP1, LRRC10B, ZNF519, ENOX1, PABPC1L, PLGRKT, CEP44, CLASRP, TEX15, LY6G5B, METTL3, VSTM2L, PCF11, RCCD1, SPC24, BRSK1, GNB3, CDH23, FGFR4, POLA2, RRM2, FAM111B, RTTN, MLXIPL, CAMKK1, TYSND1, SYNGAP1, ALDH1B1, SLC26A6, MRPS31, GSTO1, LSP1, OTUD3, NUP35, CLSTN2, TBC1D31, CEP57L1, FAM156B, FNBP4, SV2A, KCNH3, NT5DC3, RBM11, ERFE, PNPLA3, ENOPH1, KIF11, KIAA0319, HOXD11, ACTL6A, GOLGA8B, TIGD3, PBK, CEP295, POLR3K, OCIAD2, GTSE1, RUBCNL, PSMC3IP, PMAIP1, CCDC171, MRPL52, TIMELESS, STEAP1, SNRPB, NAA40, HOXD3, LIN54, ITGB3BP, LRRC4B, ICAM5, C6orf136, ENTR1, LMO3, KNSTRN, RUVBL1, RCL1, NCAPH2, KIFC3, SPACA6, HELLS, CCDC136, ELN, FZD7, FANCA, PTPRS, PSAT1, THOP1, MBNL3, ZNF395, MN1, LUC7L, SLC37A4, EFS, XKR5, CENPN, PEX1, PDP2, SPATC1L, CBS, CDK5RAP1, DYNC2I2, LSM5, WDR62, MRI1, PMM1, TXNIP, SCARA3, HIRIP3, ZC3H6, ZNF273, LRP8, GRAMD4, MFAP4, GLI2, MTHFD1, PIMREG, TMEM229A, GLCE, FAM13A, ARX, INPP5F, MCM5, CCNE2, AGAP4, SUPT16H, PLA2G3, PSIP1, H2AX, SMIM19, JPH1, ALKBH2, TRHDE, FAM20C, ACIN1, ZC3HAV1L, GGH, DRAXIN, DCN, OLFML3, ENDOG, ITPRIPL1, SFXN2, CDC45, CSTF3, MAPK15, ZNF232, KIF18A, FANCC, TCEA3, SMIM3, WDR4, TPX2, YAP1, TEF, BMP6, LIG1, TCERG1, HS3ST4, UAP1L1, HROB, YBX2, IKZF2, C7, ASIC2, HBQ1, AIRIM, CREB3L1, FDPS, MCM8, NCAPD3, PLEKHA2, TONSL, CEBPB, TRA2A, LDB2, SNRPF, TOR4A, CES4A, INTS2, MTSS2, UBE2C, ENO3, CACNA1I, KNOP1, NOSTRIN, PEX2, SYNE2, NT5C, FANCM, PKP1, GPR153
